Paper: PMC9933221
Gene lists read by software from the paper's tables and supplementary files (Rummagene). Names were converted to human gene symbols, whatever the organism studied; row order is not kept.

Column: ao2c07128.nxml--Unnamed_0
Caption: loading, producing L2 (532.8 ± 1.23 nm) and F2 (136.3 ± 0.59 nm), respectively (**Table 2**)  Composition, Physicochemical Characteristics, Particle Size, ζ Potential, and Intercalation Efficiency (IE) and Drug Loading (DL) of Blank and Drug Loaded NPs (n = 3)L1F1L2F2F3F4F5F6
Genes (5): ATP5PF, CYRIB, F2, F3, F5
